Gene lists read by software from the paper's tables and supplementary files (Rummagene). Names were converted to human gene symbols, whatever the organism studied; row order is not kept.

Genes (19): RICTOR EGFR KMT2D PIK3CA RB1 PTEN FAT1 PTPRD TP53 CREBBP NOTCH1 NF1 NOTCH3 APC ARID1A KRAS STK11 EP300 KEAP1
Column: fimmu-15-1490590.nxml-Table_3-Gene

Paper: PMC11668642
